Paper: PMC13562019
Source: Rummagene, which extracts columns of genes from supplementary tables. Genes are given as human symbols even where the study used another organism, and not in the table's order.

Column: Supplementary_file_1.docx-6-Code
Genes (5): SP1 SP2 SP4 SP3 SP5
